Source: Rummagene, which extracts columns of genes from supplementary tables. Genes are given as human symbols even where the study used another organism, and not in the table's order.

Genes (10): GATA6 FOXP3 RFX6 LRBA KCNJ11 PDX1 ABCC8 IL2RA INS GATA4
Column: dgae095.nxml-Table_1-Unnamed_0

Genes (11): LRBA GATA4 GATA6 INS PDX1 FOXP3 RFX6 HNF1B IL2RA ABCC8 KCNJ11
Column: dgae095.nxml-Table_6-Unnamed_0

Paper: PMC11319002
